Source: Rummagene, which extracts columns of genes from supplementary tables. Genes are given as human symbols even where the study used another organism, and not in the table's order.

Genes (16): B4GALT4 BCL2L1 CDH2 COPG1 CRB3 FERMT2 GET4 GPX4 HNF1B ITGAV MDM2 NFE2L2 PAX8 RUVBL1 TFRC TNFSF10
Column: ijmsv18p2063.nxml--Variable
Caption: disease-free survival with these genes across 33 TCGA datasets was performed on GEPIA2 with FDR<0.0**1**  Univariable and multivariable COX proportional hazard modelGenderStage II vs Stage IStage III vs Stage IStage IV vs Stage IAgeTNFSF10TFRCRUVBL1PAX8NFE2L2MDM2ITGAVHNF1BGPX4GET4FERMT2CRB3COPG1CDH2BCL2L1B4GALT4

Paper: PMC8040392
